Paper: PMC7750526
Gene lists read by software from the paper's tables and supplementary files (Rummagene). Names were converted to human gene symbols, whatever the organism studied; row order is not kept.

Column: Table_1.docx-0-Unnamed_2
Caption: value of 0.5 to 2.0. Of the 58 altered proteins (see Figure 1A and **Supplementary Table 1**)  Click here for additional data file
Genes (51): ANXA2 BCAN BLVRB BMP4 BPGM CA3 CADM2 CAT CRABP1 CTSG DCN EPHA4 FBN1 FCGRT FKBP10 GAP43 GNAO1 GNG2 GPM6A GPM6B GPNMB HAPLN2 NEFL OGDHL OPCML PACSIN1 PPP3CA PRRT2 RHOA S100A9 SEPTIN3 SERPINA1 SERPINA3 SLC12A5 SLC1A2 SLC2A14 SLC4A1 SMAD2 SNAP25 SV2A SYN1 SYN2 SYNGR3 SYP THY1 TPPP TUBA4A TUBB3 TUBB4A VIM VSNL1

Column: fnagi-12-584839.nxml--Gene_name
Caption: (defined as fold value ≥2 or ≤0.5 and a P value < 0.05) from **3**  Top 10 proteins significantly downregulated in dBAVMs compared with cBAVMsPRRT2E9PG71CADM2GPM6AQ9GZV7GNAOTBB3EAA2SV2AVISL1
Genes (10): COL1A1 COL1A2 COL3A1 COL6A6 CPA3 DCN RHOA S100A10 SERPINA3 TUBB1

Column: fnagi-12-584839.nxml--Accession_no
Caption: (defined as fold value ≥2 or ≤0.5 and a P value < 0.05) from **3**  Top 10 proteins significantly downregulated in dBAVMs compared with cBAVMsPRRT2E9PG71CADM2GPM6AQ9GZV7GNAOTBB3EAA2SV2AVISL1
Genes (6): CADM2 GNAO1 GPM6A GRIK5 PRRT2 SV2A
